Source: Rummagene, which extracts columns of genes from supplementary tables. Genes are given as human symbols even where the study used another organism, and not in the table's order.

Genes (1294): A1CF, AATF, ABCF1, ABT1, ACAA2, ACIN1, ACO1, ACTN1, ACTN4, ADAR, ADARB1, ADARB2, ADD1, ADK, AEN, AGO1, AGO2, AGO3, AHNAK, AKAP1, AKAP17A, AKAP8, AKAP8L, ALDH18A1, ALDH6A1, ALDOA, ALG13, ALKBH5, ALKBH8, ALYREF, ANKHD1, ANKRD17, ANP32A, ANP32B, ANXA11, ANXA2, ANXA7, APEH, APEX1, API5, APOBEC3B, APOBEC3C, APOBEC3F, APOBEC3H, APTX, AQR, ARCN1, ARF1, ARHGEF1, ARL6IP4, ASCC1, ASCC3, ASS1, ATP5F1A, ATP5F1C, ATXN2, ATXN2L, BAG4, BCCIP, BCLAF1, BICC1, BMS1, BOLL, BOP1, BRIX1, BST2, BTF3, BUD13, BUD23, BYSL, BZW1, BZW2, C11orf68, C12orf43, C14orf93, C19orf47, C1orf35, C1orf52, C2orf15, C4BPA, CACTIN, CALR, CANX, CAPRIN1, CARHSP1, CASC3, CAST, CAVIN1, CCAR1, CCAR2, CCDC124, CCDC137, CCDC47, CCDC59, CCDC86, CCDC9, CCDC9B, CCT3, CCT4, CCT6A, CDC40, CDC42EP4, CDC5L, CDK11B, CDK13, CDKN2A, CEBPZ, CELF1, CELF2, CELF3, CELF4, CELF5, CELF6, CFAP65, CGGBP1, CHCHD1, CHD2, CHD3, CHERP, CHLSN, CHTOP, CIRBP, CISD2, CKAP4, CLASRP, CLK3, CLNS1A, CLTC, CMSS1, CNBP, CNN3, CNOT1, CNOT4, COA6, COL14A1, CORO1A, CPEB1, CPEB2, CPEB3, CPEB4, CPNE3, CPSF4, CPSF4L, CPSF6, CPSF7, CRKL, CRNKL1, CS, CSDC2, CSDE1, CSNK1E, CSRP1, CSTB, CSTF1, CSTF2, CSTF2T, CSTF3, CTNNA1, CWC15, DAP3, DARS1, DAZ2, DAZAP1, DAZL, DBR1, DCAF13, DCD, DCN, DDX1, DDX10, DDX17, DDX18, DDX21, DDX23, DDX24, DDX27, DDX28, DDX31, DDX39A, DDX39B, DDX3X, DDX41, DDX42, DDX43, DDX46, DDX47, DDX49, DDX5, DDX50, DDX51, DDX52, DDX53, DDX54, DDX55, DDX56, DDX6, DEK, DGKQ, DHX15, DHX16, DHX29, DHX30, DHX33, DHX34, DHX36, DHX38, DHX57, DHX8, DHX9, DIAPH1, DIDO1, DIMT1, DIS3, DKC1, DMGDH, DNAJC17, DNAJC2, DNAJC21, DNAJC8, DNM1, DNTTIP2, DPPA5, DROSHA, DSP, DUS3L, DUSP11, DUSP14, DUT, DYNC1H1, DYNC1LI1, DZIP3, EBNA1BP2, EDF1, EED, EEF1A1, EEF1G, EEF2, EFTUD2, EIF1, EIF1AX, EIF1B, EIF2AK2, EIF2D, EIF2S1, EIF2S2, EIF3A, EIF3B, EIF3C, EIF3CL, EIF3D, EIF3E, EIF3G, EIF3H, EIF3L, EIF4A1, EIF4A2, EIF4A3, EIF4B, EIF4E, EIF4E2, EIF4ENIF1, EIF4G1, EIF4G2, EIF4G3, EIF4H, EIF5, EIF5A, EIF5A2, EIF5B, ELAC2, ELAPOR1, ELAVL1, ELAVL2, ELAVL3, ELAVL4, EMG1, ENO1, ENOX1, ENOX2, EPPK1, ERAL1, ERH, ERI3, ESF1, ESRP1, ESRP2, ETF1, EWSR1, EXOSC1, EXOSC10, EXOSC2, EXOSC4, EXOSC9, EZR, FAM120A, FAM120C, FAM133B, FAM32A, FAM50A, FARSA, FARSB, FASN, FASTKD1, FASTKD2, FASTKD3, FASTKD4, FASTKD5, FAU, FBL, FBRSL1, FCF1, FDPS, FIP1L1, FKBP3, FKBP4, FLNA, FLNB, FLYWCH2, FMR1, FNDC3A, FNDC3B, FRG1, FSAF1, FSCN1, FTSJ3, FUBP1, FUBP3, FUS, FXR1, FXR2, FYTTD1, G3BP1, G3BP2, GANAB, GAPDH, GAR1, GCN1, GDI2, GEMIN5, GFM1, GIGYF2, GLRX3, GNL2, GNL3, GNL3L, GOLGB1, GOT2, GPATCH4, GPATCH8, GPX4, GRB2, GRN, GRSF1, GRWD1, GSPT1, GSPT2, GTF2E2, GTF2F1, GTF3A, GTPBP1, GTPBP10, GTPBP4, H1-0, H1-10, H1-2, H1-3, H1-4, H1-5, H4C8, HADHB, HARS2, HDAC2, HDGF, HDLBP, HEATR1, HEATR6, HELZ, HELZ2, HERC5, HEXIM1, HK2, HLTF, HMCES, HMGB1, HMGB2, HMGB3, HMGN2, HMGN5, HNRNPA0, HNRNPA1, HNRNPA1L2, HNRNPA2B1, HNRNPA3, HNRNPAB, HNRNPC, HNRNPCL1, HNRNPD, HNRNPDL, HNRNPF, HNRNPH1, HNRNPH2, HNRNPH3, HNRNPK, HNRNPL, HNRNPLL, HNRNPM, HNRNPR, HNRNPU, HNRNPUL1, HNRNPUL2, HOXB6, HSD17B10, HSP90AA1, HSP90AB1, HSP90B1, HSPA1A, HSPA1B, HSPA5, HSPA8, HSPA9, HSPB1, HSPD1, HSPE1, HSPG2, HTATSF1, HUWE1, IBA57, IFI16, IFIT2, IFIT5, IGF2BP1, IGF2BP2, IGF2BP3, ILF2, ILF3, IMMT, IMP3, IMP4, IPO5, IREB2, ISG20L2, ISY1, JUN, KCTD12, KHDRBS1, KHDRBS2, KHDRBS3, KHSRP, KIF1C, KIN, KMT2C, KNOP1, KPNA2, KPNB1, KRI1, KRR1, KRT18, KTN1, KXD1, KYAT3, L1TD1, L3MBTL3, LARP1, LARP1B, LARP4, LARP4B, LARP6, LARP7, LAS1L, LBR, LEMD3, LENG9, LGALS1, LGALS3, LIN28A, LIN28B, LLPH, LRP1, LRPPRC, LRRC47, LRRC59, LSG1, LSM1, LSM10, LSM11, LSM14A, LSM14B, LSM2, LSM3, LSM4, LSM5, LSM6, LSM7, LTA4H, LUC7L, LUC7L2, LUC7L3, LYAR, MACF1, MAGOH, MAK16, MAP4, MAPRE1, MARF1, MARK2, MATR3, MAZ, MBNL1, MBNL2, MBNL3, MCAT, MCM3AP, MCTS1, MDH2, MDN1, MECP2, MEPCE, METAP2, METTL16, MEX3A, MEX3B, MEX3C, MEX3D, MFAP1, MKI67, MKRN1, MKRN2, MKRN3, MOV10, MOV10L1, MPHOSPH10, MRM1, MRM3, MRPL1, MRPL10, MRPL11, MRPL13, MRPL14, MRPL15, MRPL19, MRPL2, MRPL20, MRPL21, MRPL22, MRPL27, MRPL28, MRPL3, MRPL32, MRPL37, MRPL39, MRPL4, MRPL40, MRPL41, MRPL42, MRPL43, MRPL44, MRPL45, MRPL54, MRPL9, MRPS11, MRPS12, MRPS14, MRPS15, MRPS18C, MRPS21, MRPS23, MRPS24, MRPS26, MRPS27, MRPS28, MRPS30, MRPS31, MRPS35, MRPS5, MRPS7, MRPS9, MRTO4, MSI1, MSI2, MTDH, MTHFSD, MTIF2, MTO1, MTPAP, MTREX, MYBBP1A, MYEF2, MYH9, MYO18A, MYO5A, NAA15, NACA2, NAF1, NAP1L1, NAP1L4, NASP, NAT10, NBPF10, NCBP1, NCBP2, NCBP2L, NCBP3, NCOA5, NDUFV3, NELFE, NFX1, NGDN, NGRN, NHP2, NIP7, NKAP, NKRF, NLRP11, NMD3, NME1, NMT1, NOA1, NOC2L, NOC3L, NOC4L, NOL10, NOL11, NOL12, NOL6, NOL7, NOL8, NOLC1, NOM1, NOMO1, NOMO2, NOMO3, NONO, NOP14, NOP16, NOP2, NOP53, NOP56, NOP58, NOP9, NOSIP, NOVA1, NOVA2, NPM1, NPM3, NQO1, NSA2, NSRP1, NSUN2, NSUN5, NSUN6, NTPCR, NUCKS1, NUCLEOLIN, NUDT16L1, NUDT21, NUFIP1, NUFIP2, NUP42, NUSAP1, NVL, NXF1, OASL, OLA1, OTUD4, P4HB, PA2G4, PABPC1, PABPC1L, PABPC3, PABPC4, PABPC4L, PABPC5, PABPN1, PABPN1L, PAK1IP1, PAN3, PARN, PARP1, PARP10, PARP12, PARP14, PATL1, PCBP1, PCBP2, PCBP3, PCBP4, PCDH20, PCSK9, PDAP1, PDCD11, PDIA3, PDIA4, PDIA6, PEBP1, PEF1, PEG10, PELP1, PES1, PFN1, PHF5A, PHF6, PIN4, PKM, PKN2, PLEC, PNISR, PNN, PNO1, PNPT1, POLDIP3, POLR1E, POLR1F, POLR1G, POLR2A, POLR2B, POLR2G, POLRMT, POP1, POP7, POU5F1, PPAN, PPARGC1A, PPARGC1B, PPHLN1, PPIA, PPIB, PPIE, PPIG, PPIL4, PPP1CC, PPP1R10, PPRC1, PQBP1, PRDX1, PRKDC, PRKRA, PRMT1, PRP4K, PRPF3, PRPF31, PRPF38A, PRPF38B, PRPF40A, PRPF6, PRPF8, PRR3, PRRC2A, PRRC2B, PRRC2C, PSIP1, PSMC1, PSMD4, PSPC1, PTBP1, PTBP2, PTBP3, PTCD1, PTCD2, PTCD3, PTPN1, PTRH1, PUF60, PUM1, PUM2, PUM3, PURA, PURB, PURG, PUS1, PUS7, PWP1, PWP2, PYM1, QKI, R3HDM1, R3HDM2, RACK1, RADX, RALY, RALYL, RAMAC, RAN, RARS2, RAVER1, RAVER2, RBBP6, RBFOX1, RBFOX2, RBFOX3, RBM10, RBM11, RBM12, RBM12B, RBM14, RBM15, RBM15B, RBM17, RBM18, RBM19, RBM20, RBM22, RBM23, RBM24, RBM25, RBM26, RBM27, RBM28, RBM3, RBM33, RBM34, RBM38, RBM39, RBM4, RBM41, RBM42, RBM43, RBM44, RBM45, RBM46, RBM47, RBM4B, RBM5, RBM6, RBM7, RBM8A, RBMS1, RBMS2, RBMS3, RBMX, RBMX2, RBMXL1, RBMXL2, RBMXL3, RBMY1A1, RBMY1B, RBPMS, RBPMS2, RC3H1, RC3H2, RCAN2, RCC1L, RCC2, RDM1, RDX, REPIN1, REXO4, RIDA, RIMS1, RNF113A, RNF113B, RNPC3, RNPS1, RO60, ROCK2, RP9, RPF1, RPF2, RPGR, RPL10, RPL10A, RPL11, RPL12, RPL13, RPL13A, RPL14, RPL15, RPL17, RPL18A, RPL19, RPL21, RPL22, RPL22L1, RPL23, RPL23A, RPL24, RPL26, RPL27, RPL27A, RPL28, RPL29, RPL3, RPL30, RPL31, RPL32, RPL35, RPL35A, RPL36, RPL36A, RPL37A, RPL4, RPL5, RPL6, RPL7, RPL7A, RPL7L1, RPL8, RPLP0, RPN1, RPP25, RPP25L, RPP30, RPS10, RPS11, RPS12, RPS13, RPS14, RPS15, RPS15A, RPS16, RPS18, RPS19, RPS19BP1, RPS2, RPS20, RPS21, RPS23, RPS24, RPS25, RPS26, RPS27, RPS27A, RPS27L, RPS28, RPS3, RPS3A, RPS4X, RPS5, RPS6, RPS7, RPS8, RPS9, RPSA, RPUSD2, RPUSD3, RPUSD4, RRBP1, RRP1, RRP12, RRP15, RRP1B, RRP36, RRP7A, RRP8, RRP9, RRS1, RSL1D1, RSRC2, RTCA, RTCB, RTF1, RTN4, RTRAF, S100A16, S100A4, SAFB, SAFB2, SAMD14, SAMD4A, SAMD4B, SAMSN1, SAP18, SARNP, SARS2, SART1, SART3, SBDS, SCAF11, SCAF4, SCAF8, SCG3, SDAD1, SEC23IP, SEC61A1, SEC61B, SEC63, SECISBP2, SECISBP2L, SELENOH, SERBP1, SERPINH1, SETD1A, SETD1B, SF1, SF3A1, SF3A2, SF3A3, SF3B1, SF3B2, SF3B3, SF3B4, SFMBT2, SFN, SFPQ, SFSWAP, SLBP, SLC16A3, SLC25A11, SLC25A5, SLC35G6, SLC3A2, SLIRP, SLTM, SLX9, SMC1A, SMNDC1, SND1, SNIP1, SNRNP200, SNRNP35, SNRNP40, SNRNP70, SNRPA, SNRPA1, SNRPB, SNRPB2, SNRPC, SNRPD1, SNRPD2, SNRPD3, SNRPE, SNRPF, SNRPG, SNRPN, SNTB2, SNU13, SNW1, SON, SORBS2, SPATS2, SPATS2L, SPEN, SPOUT1, SPTAN1, SPTBN1, SRBD1, SREK1, SRFBP1, SRP14, SRP19, SRP54, SRP68, SRP72, SRPK1, SRPK2, SRPRA, SRRM1, SRRM2, SRRT, SRSF1, SRSF10, SRSF11, SRSF12, SRSF2, SRSF3, SRSF4, SRSF5, SRSF6, SRSF7, SRSF9, SSB, SSBP1, SSR1, SSRP1, STAU1, STAU2, STIP1, STRAP, STRBP, STXBP1, SUB1, SUCLG1, SUGP1, SUGP2, SUMO1, SUMO2, SUPT16H, SUPT5H, SUPT6H, SUPV3L1, SURF2, SURF6, SYF2, SYNCRIP, SYNE1, SYNJ1, SYNJ2, TACO1, TAF15, TAGLN2, TARDBP, TASOR, TBCA, TBL2, TBL3, TCEA1, TCERG1, TCF20, TCF25, TCOF1, TCP1, TDRD10, TDRD3, TDRKH, TEFM, TENT4B, TENT5A, TEP1, TES, TEX10, TFAM, TFB1M, TFB2M, TFRC, THRAP3, THUMPD1, THUMPD2, THUMPD3, TIA1, TIAL1, TIPARP, TLR2, TMA16, TMEM63A, TMSB4X, TNPO1, TNRC6A, TNRC6B, TNRC6C, TNS1, TOE1, TOP1, TOP2A, TOP3B, TPD52L2, TPI1, TPR, TPT1, TRA2A, TRA2B, TRAP1, TRIM25, TRIM28, TRIM56, TRIM71, TRIP6, TRMT1, TRMT10A, TRMT10C, TRMT1L, TRMT2A, TRMT44, TRMT6, TRNAU1AP, TRUB2, TSFM, TSLIG3A, TSLIG3B, TSNAX, TSR1, TTC14, TUBB, TUBB2A, TUBB2B, TUBB4A, TUFM, TUT1, TUT4, TUT7, TWF2, TXN, U2AF1, U2AF1L4, U2AF2, U2SURP, UBA1, UBAP2, UBAP2L, UBC, UBE2D1, UBE2D2, UBE2D3, UBE2I, UBE2L3, UBE2N, UBE2O, UBFD1, UBTF, UCHL5, UHMK1, UNK, UPF1, UPF3B, URB1, URB2, USO1, USP10, USP36, UTP11, UTP14A, UTP14C, UTP15, UTP18, UTP20, UTP23, UTP25, UTP3, UTP4, UTP6, VCP, VIRMA, WBP11, WDR3, WDR33, WDR36, WDR43, WDR46, WDR6, WDR75, XIRP1, XPO1, XPO5, XRCC5, XRCC6, XRN1, XRN2, YARS1, YARS2, YBX1, YBX2, YBX3, YLPM1, YTHDC1, YTHDC2, YTHDF1, YTHDF2, YTHDF3, YWHAE, YWHAG, YWHAH, YWHAQ, YWHAZ, ZBTB11, ZC3H10, ZC3H11A, ZC3H12A, ZC3H12B, ZC3H12C, ZC3H12D, ZC3H13, ZC3H14, ZC3H15, ZC3H18, ZC3H3, ZC3H4, ZC3H6, ZC3H7A, ZC3H7B, ZC3H8, ZC3HAV1, ZC3HAV1L, ZCCHC17, ZCCHC24, ZCCHC3, ZCCHC7, ZCCHC8, ZCCHC9, ZCRB1, ZFC3H1, ZFP36, ZFP36L1, ZFP36L2, ZFR, ZFR2, ZGPAT, ZMAT3, ZMAT5, ZNF106, ZNF207, ZNF239, ZNF326, ZNF346, ZNF385A, ZNF579, ZNF593, ZNF598, ZNF622, ZNF638, ZNF74, ZNF768, ZNFX1, ZNHIT6, ZRANB2, ZRSR2, ZYX
Column: krnb-15-01-1391436-s004.xlsx-Missense-RBP
Caption: Supp_Tab2.xlsx

Genes (1044): A1CF, AATF, ABCF1, ABT1, ACAA2, ACIN1, ACO1, ACTN1, ACTN4, ADAR, ADARB1, ADARB2, ADD1, ADK, AEN, AGO1, AGO2, AGO3, AHNAK, AKAP1, AKAP17A, AKAP8, ALDH18A1, ALDH6A1, ALDOA, ALG13, ALKBH8, ALYREF, ANKHD1, ANKRD17, ANP32A, ANP32B, ANXA7, APEH, APEX1, API5, APOBEC3B, APOBEC3C, APOBEC3H, APTX, AQR, ARHGEF1, ASCC1, ASCC3, ASS1, ATP5F1A, ATP5F1C, ATXN2, ATXN2L, BAG4, BCCIP, BCLAF1, BICC1, BMS1, BST2, BUD13, BUD23, BYSL, BZW1, BZW2, C11orf68, C12orf43, C14orf93, C1orf35, C4BPA, CACTIN, CALR, CANX, CAPRIN1, CASC3, CAST, CAVIN1, CCAR1, CCAR2, CCDC124, CCDC137, CCDC47, CCDC59, CCDC86, CCDC9, CCDC9B, CCT3, CCT4, CCT6A, CDC40, CDC42EP4, CDC5L, CDK11B, CDK13, CDKN2A, CEBPZ, CELF1, CELF3, CELF4, CELF5, CELF6, CFAP65, CGGBP1, CHD2, CHD3, CHERP, CHLSN, CHTOP, CIRBP, CKAP4, CLK3, CLNS1A, CLTC, CMSS1, CNBP, CNN3, CNOT1, CNOT4, COA6, COL14A1, CORO1A, CPEB1, CPEB2, CPEB3, CPEB4, CPNE3, CPSF4, CPSF6, CRKL, CRNKL1, CS, CSDE1, CSNK1E, CSRP1, CSTF1, CSTF2, CSTF2T, CSTF3, CTNNA1, DAP3, DARS1, DAZAP1, DAZL, DBR1, DCAF13, DCN, DDX1, DDX10, DDX17, DDX18, DDX21, DDX23, DDX24, DDX27, DDX28, DDX31, DDX39A, DDX39B, DDX3X, DDX41, DDX42, DDX43, DDX46, DDX47, DDX5, DDX50, DDX51, DDX52, DDX53, DDX54, DDX55, DDX6, DEK, DGKQ, DHX15, DHX16, DHX29, DHX30, DHX33, DHX34, DHX36, DHX38, DHX57, DHX8, DHX9, DIAPH1, DIDO1, DIS3, DKC1, DMGDH, DNAJC2, DNAJC21, DNAJC8, DNM1, DNTTIP2, DPPA5, DROSHA, DSP, DUS3L, DUSP11, DUSP14, DYNC1H1, DYNC1LI1, DZIP3, EBNA1BP2, EED, EEF1A1, EEF1G, EEF2, EFTUD2, EIF1, EIF1AX, EIF2AK2, EIF2D, EIF2S1, EIF2S2, EIF3A, EIF3B, EIF3C, EIF3D, EIF3E, EIF3G, EIF3H, EIF3L, EIF4A1, EIF4A2, EIF4A3, EIF4B, EIF4E2, EIF4ENIF1, EIF4G1, EIF4G2, EIF4G3, EIF4H, EIF5, EIF5A, EIF5B, ELAC2, ELAPOR1, ELAVL1, ELAVL2, ELAVL4, EMG1, ENO1, ENOX1, ENOX2, EPPK1, ERAL1, ERH, ESF1, ESRP1, ESRP2, ETF1, EWSR1, EXOSC10, EXOSC2, EXOSC4, EXOSC9, EZR, FAM120A, FAM120C, FAM133B, FAM50A, FARSA, FARSB, FASN, FASTKD1, FASTKD2, FASTKD3, FASTKD4, FASTKD5, FBL, FBRSL1, FCF1, FIP1L1, FKBP3, FLNA, FLNB, FMR1, FNDC3A, FNDC3B, FRG1, FSAF1, FTSJ3, FUBP1, FUBP3, FUS, FXR1, FXR2, FYTTD1, G3BP1, G3BP2, GANAB, GAR1, GCN1, GDI2, GEMIN5, GFM1, GIGYF2, GLRX3, GNL2, GNL3, GOLGB1, GOT2, GPATCH4, GPATCH8, GPX4, GRB2, GRN, GRSF1, GRWD1, GSPT2, GTF2E2, GTF3A, GTPBP1, GTPBP4, H1-3, H1-4, H1-5, HADHB, HARS2, HDAC2, HDGF, HDLBP, HEATR1, HEATR6, HELZ, HELZ2, HERC5, HEXIM1, HK2, HLTF, HMCES, HMGB2, HMGB3, HMGN5, HNRNPA1, HNRNPA1L2, HNRNPA2B1, HNRNPA3, HNRNPAB, HNRNPC, HNRNPCL1, HNRNPD, HNRNPDL, HNRNPF, HNRNPH1, HNRNPH2, HNRNPH3, HNRNPK, HNRNPL, HNRNPLL, HNRNPR, HNRNPU, HNRNPUL1, HNRNPUL2, HOXB6, HSP90AA1, HSP90AB1, HSP90B1, HSPA5, HSPA8, HSPA9, HSPD1, HSPE1, HSPG2, HTATSF1, HUWE1, IFI16, IFIT2, IFIT5, IGF2BP1, IGF2BP2, IGF2BP3, ILF2, ILF3, IMMT, IMP4, IPO5, IREB2, ISY1, JUN, KHDRBS1, KHDRBS2, KHDRBS3, KHSRP, KIF1C, KIN, KMT2C, KNOP1, KPNA2, KPNB1, KRI1, KTN1, KYAT3, L1TD1, L3MBTL3, LARP1, LARP1B, LARP4, LARP4B, LARP6, LARP7, LAS1L, LBR, LEMD3, LENG9, LIN28A, LIN28B, LLPH, LRP1, LRPPRC, LRRC47, LSG1, LSM1, LSM10, LSM11, LSM14A, LSM14B, LSM2, LSM3, LSM4, LSM7, LTA4H, LUC7L, LUC7L2, LUC7L3, LYAR, MACF1, MAK16, MAP4, MAPRE1, MARF1, MARK2, MATR3, MAZ, MBNL1, MBNL2, MBNL3, MCAT, MCM3AP, MCTS1, MDN1, MECP2, MEPCE, METAP2, METTL16, MEX3A, MEX3D, MFAP1, MKI67, MKRN1, MKRN3, MOV10, MOV10L1, MPHOSPH10, MRM3, MRPL1, MRPL13, MRPL14, MRPL15, MRPL19, MRPL2, MRPL21, MRPL22, MRPL27, MRPL3, MRPL32, MRPL39, MRPL43, MRPL45, MRPL9, MRPS11, MRPS15, MRPS21, MRPS24, MRPS27, MRPS28, MRPS30, MRPS31, MRPS35, MRPS5, MRPS7, MRPS9, MRTO4, MSI1, MTDH, MTHFSD, MTIF2, MTO1, MTPAP, MTREX, MYBBP1A, MYEF2, MYH9, MYO18A, MYO5A, NAA15, NACA2, NAF1, NAP1L1, NAP1L4, NASP, NAT10, NBPF10, NCBP1, NCBP3, NCOA5, NDUFV3, NELFE, NFX1, NGDN, NGRN, NKAP, NKRF, NLRP11, NMD3, NMT1, NOC3L, NOL10, NOL11, NOL6, NOL8, NOLC1, NOM1, NOMO1, NONO, NOP14, NOP2, NOP53, NOP56, NOP58, NOP9, NOSIP, NOVA1, NPM3, NSA2, NSRP1, NSUN2, NSUN5, NSUN6, NTPCR, NUCKS1, NUFIP2, NUP42, NUSAP1, NVL, NXF1, OASL, OLA1, OTUD4, P4HB, PA2G4, PABPC1, PABPC1L, PABPC3, PABPC4, PABPC4L, PABPC5, PAK1IP1, PAN3, PARN, PARP1, PARP10, PARP12, PARP14, PATL1, PCBP2, PCBP3, PCBP4, PCDH20, PCSK9, PDAP1, PDCD11, PDIA3, PDIA4, PEF1, PEG10, PES1, PHF6, PKM, PKN2, PLEC, PNISR, PNN, PNO1, PNPT1, POLDIP3, POLR1E, POLR1F, POLR1G, POLR2A, POLR2B, POLR2G, POLRMT, POP1, PPARGC1A, PPARGC1B, PPHLN1, PPIB, PPIE, PPIG, PPIL4, PPP1CC, PPP1R10, PPRC1, PRDX1, PRKDC, PRKRA, PRMT1, PRP4K, PRPF3, PRPF31, PRPF38A, PRPF38B, PRPF40A, PRPF6, PRPF8, PRR3, PRRC2A, PRRC2B, PRRC2C, PSIP1, PSMC1, PSMD4, PSPC1, PTBP3, PTCD1, PTCD3, PTPN1, PTRH1, PUF60, PUM1, PUM2, PUM3, PURB, PURG, PUS1, PUS7, PWP1, PWP2, PYM1, QKI, R3HDM1, R3HDM2, RACK1, RADX, RALY, RALYL, RAMAC, RAN, RARS2, RAVER1, RAVER2, RBBP6, RBFOX1, RBFOX2, RBM10, RBM11, RBM12, RBM12B, RBM14, RBM15, RBM15B, RBM17, RBM18, RBM19, RBM20, RBM23, RBM25, RBM26, RBM27, RBM28, RBM3, RBM33, RBM34, RBM38, RBM39, RBM4, RBM41, RBM42, RBM43, RBM44, RBM45, RBM46, RBM47, RBM4B, RBM5, RBM6, RBM7, RBMS1, RBMS3, RBMX, RBMX2, RBMXL1, RBMXL3, RBPMS, RC3H1, RC3H2, RCAN2, RCC1L, RCC2, RDM1, RDX, REPIN1, REXO4, RIMS1, RNF113A, RNF113B, RNPC3, RO60, ROCK2, RP9, RPF1, RPF2, RPGR, RPL10A, RPL11, RPL15, RPL19, RPL21, RPL22, RPL22L1, RPL28, RPL29, RPL31, RPL35A, RPL36, RPL4, RPL5, RPL7, RPN1, RPP25, RPP25L, RPS13, RPS16, RPS18, RPS19, RPS2, RPS24, RPS27, RPS6, RPUSD2, RPUSD4, RRBP1, RRP12, RRP15, RRP1B, RRP36, RRP7A, RRP8, RRP9, RRS1, RSL1D1, RSRC2, RTCA, RTCB, RTF1, RTN4, RTRAF, SAFB, SAFB2, SAMD14, SAMD4A, SAMD4B, SAMSN1, SARS2, SART1, SART3, SBDS, SCAF11, SCAF4, SCAF8, SCG3, SDAD1, SEC23IP, SEC61A1, SEC63, SECISBP2, SECISBP2L, SERBP1, SERPINH1, SETD1A, SF1, SF3A1, SF3A3, SF3B1, SF3B2, SF3B3, SF3B4, SFMBT2, SFN, SFPQ, SFSWAP, SLBP, SLC16A3, SLC25A11, SLC25A5, SLC35G6, SLIRP, SLTM, SMC1A, SND1, SNIP1, SNRNP200, SNRNP35, SNRNP40, SNRNP70, SNRPA, SNRPB, SNRPB2, SNRPD1, SNRPG, SNRPN, SNTB2, SNW1, SON, SORBS2, SPATS2, SPATS2L, SPEN, SPTAN1, SPTBN1, SRBD1, SREK1, SRFBP1, SRP19, SRP54, SRP68, SRP72, SRPK1, SRPK2, SRPRA, SRRM2, SRRT, SRSF1, SRSF11, SRSF12, SRSF2, SRSF4, SRSF5, SRSF6, SRSF7, SRSF9, SSB, SSRP1, STAU1, STAU2, STIP1, STRAP, STRBP, STXBP1, SUCLG1, SUGP1, SUGP2, SUMO1, SUPT16H, SUPT5H, SUPT6H, SUPV3L1, SURF6, SYNCRIP, SYNE1, SYNJ1, SYNJ2, TAF15, TASOR, TBL2, TBL3, TCEA1, TCERG1, TCF20, TCF25, TCOF1, TCP1, TDRD10, TDRD3, TDRKH, TEFM, TENT4B, TENT5A, TEP1, TES, TEX10, TFAM, TFB1M, THRAP3, THUMPD1, THUMPD2, THUMPD3, TIA1, TIAL1, TIPARP, TLR2, TMA16, TMEM63A, TNPO1, TNRC6A, TNRC6B, TNRC6C, TNS1, TOE1, TOP1, TOP2A, TOP3B, TPD52L2, TPI1, TPR, TRA2A, TRAP1, TRIM25, TRIM28, TRIM56, TRIM71, TRIP6, TRMT1, TRMT10A, TRMT10C, TRMT1L, TRMT2A, TRMT44, TRMT6, TRNAU1AP, TRUB2, TSFM, TSLIG3A, TSLIG3B, TSNAX, TSR1, TTC14, TUBB, TUBB4A, TUFM, TUT1, TUT4, TUT7, TWF2, U2AF1, U2AF1L4, U2AF2, U2SURP, UBA1, UBAP2, UBAP2L, UBC, UBE2D1, UBE2D3, UBE2L3, UBE2N, UBE2O, UBFD1, UBTF, UCHL5, UHMK1, UNK, UPF1, UPF3B, URB1, URB2, USO1, USP10, USP36, UTP14A, UTP14C, UTP15, UTP18, UTP20, UTP23, UTP25, UTP3, UTP4, UTP6, VCP, VIRMA, WBP11, WDR3, WDR33, WDR36, WDR43, WDR6, WDR75, XIRP1, XPO1, XPO5, XRCC5, XRN1, XRN2, YARS1, YARS2, YBX2, YBX3, YLPM1, YTHDC1, YTHDC2, YTHDF1, YTHDF2, YTHDF3, YWHAE, YWHAG, YWHAH, ZBTB11, ZC3H10, ZC3H11A, ZC3H12A, ZC3H12B, ZC3H12C, ZC3H12D, ZC3H13, ZC3H14, ZC3H15, ZC3H18, ZC3H3, ZC3H4, ZC3H6, ZC3H7A, ZC3H7B, ZC3H8, ZC3HAV1, ZCCHC17, ZCCHC24, ZCCHC3, ZCCHC7, ZCCHC8, ZCRB1, ZFC3H1, ZFP36, ZFP36L1, ZFP36L2, ZFR, ZFR2, ZGPAT, ZMAT3, ZMAT5, ZNF106, ZNF207, ZNF239, ZNF326, ZNF346, ZNF385A, ZNF579, ZNF622, ZNF638, ZNF74, ZNF768, ZNFX1, ZNHIT6, ZRANB2, ZRSR2, ZYX
Column: krnb-15-01-1391436-s004.xlsx-Nonsense-RBP
Caption: Supp_Tab2.xlsx

Genes (54): ANKRD17, ARHGEF1, BZW1, C2orf15, CCDC59, CDKN2A, CPSF6, DDX41, DDX5, DGKQ, EIF2AK2, EIF4A2, EWSR1, FLNA, GRSF1, GTPBP1, H1-4, HERC5, HNRNPUL1, ILF3, IREB2, JUN, KMT2C, LSM11, METTL16, MRPL20, MRPL9, NME1, NVL, PCDH20, PRKDC, PRMT1, PUM1, RBFOX1, RBM4, RBM41, RBPMS, RC3H2, RCC2, RDM1, RPL11, RPL24, RPS21, SCAF8, SF3B3, SLC3A2, SRP72, SUMO1, TCF25, TEFM, TIAL1, TRMT44, U2SURP, ZFP36L2
Column: krnb-15-01-1391436-s004.xlsx-Nonstop-RBP
Caption: Supp_Tab2.xlsx

Genes (1274): A1CF, AATF, ABCF1, ABT1, ACAA2, ACIN1, ACO1, ACTN1, ACTN4, ADAR, ADARB1, ADARB2, ADD1, ADK, AEN, AGO1, AGO2, AGO3, AHNAK, AKAP1, AKAP17A, AKAP8, AKAP8L, ALDH18A1, ALDH6A1, ALDOA, ALG13, ALKBH5, ALKBH8, ALYREF, ANKHD1, ANKRD17, ANP32A, ANP32B, ANXA11, ANXA2, ANXA7, APEH, APEX1, API5, APOBEC3B, APOBEC3C, APOBEC3F, APOBEC3H, APTX, AQR, ARCN1, ARF1, ARHGEF1, ARL6IP4, ASCC1, ASCC3, ASS1, ATP5F1A, ATP5F1C, ATXN2, ATXN2L, BAG4, BCCIP, BCLAF1, BICC1, BMS1, BOLL, BOP1, BRIX1, BST2, BTF3, BUD13, BUD23, BYSL, BZW1, BZW2, C11orf68, C12orf43, C14orf93, C19orf47, C1orf35, C1orf52, C2orf15, C4BPA, CACTIN, CALR, CANX, CAPRIN1, CARHSP1, CASC3, CAST, CAVIN1, CCAR1, CCAR2, CCDC124, CCDC137, CCDC47, CCDC59, CCDC86, CCDC9, CCDC9B, CCT3, CCT4, CCT6A, CDC40, CDC42EP4, CDC5L, CDK11B, CDK13, CDKN2A, CEBPZ, CELF1, CELF2, CELF3, CELF4, CELF5, CELF6, CFAP65, CGGBP1, CHCHD1, CHD2, CHD3, CHERP, CHLSN, CHTOP, CIRBP, CISD2, CKAP4, CLASRP, CLK3, CLNS1A, CLTC, CMSS1, CNBP, CNN3, CNOT1, CNOT4, COA6, COL14A1, CORO1A, CPEB1, CPEB2, CPEB3, CPEB4, CPNE3, CPSF4, CPSF4L, CPSF6, CPSF7, CRKL, CRNKL1, CS, CSDC2, CSDE1, CSNK1E, CSRP1, CSTF1, CSTF2, CSTF2T, CSTF3, CTNNA1, CWC15, DAP3, DARS1, DAZAP1, DAZL, DBR1, DCAF13, DCD, DCN, DDX1, DDX10, DDX17, DDX18, DDX21, DDX23, DDX24, DDX27, DDX28, DDX31, DDX39A, DDX39B, DDX3X, DDX41, DDX42, DDX43, DDX46, DDX47, DDX49, DDX5, DDX50, DDX51, DDX52, DDX53, DDX54, DDX55, DDX56, DDX6, DEK, DGKQ, DHX15, DHX16, DHX29, DHX30, DHX33, DHX34, DHX36, DHX38, DHX57, DHX8, DHX9, DIAPH1, DIDO1, DIMT1, DIS3, DKC1, DMGDH, DNAJC17, DNAJC2, DNAJC21, DNAJC8, DNM1, DNTTIP2, DPPA5, DROSHA, DSP, DUS3L, DUSP11, DUSP14, DUT, DYNC1H1, DYNC1LI1, DZIP3, EBNA1BP2, EDF1, EED, EEF1A1, EEF1G, EEF2, EFTUD2, EIF1AX, EIF1B, EIF2AK2, EIF2D, EIF2S1, EIF2S2, EIF3A, EIF3B, EIF3C, EIF3CL, EIF3D, EIF3E, EIF3G, EIF3H, EIF3L, EIF4A1, EIF4A2, EIF4A3, EIF4B, EIF4E, EIF4E2, EIF4ENIF1, EIF4G1, EIF4G2, EIF4G3, EIF4H, EIF5, EIF5A, EIF5A2, EIF5B, ELAC2, ELAPOR1, ELAVL1, ELAVL2, ELAVL3, ELAVL4, ENO1, ENOX1, ENOX2, EPPK1, ERAL1, ERH, ERI3, ESF1, ESRP1, ESRP2, ETF1, EWSR1, EXOSC1, EXOSC10, EXOSC2, EXOSC4, EXOSC6, EXOSC9, EZR, FAM120A, FAM120C, FAM50A, FARSA, FARSB, FASN, FASTKD1, FASTKD2, FASTKD3, FASTKD4, FASTKD5, FBL, FBRSL1, FCF1, FDPS, FIP1L1, FKBP3, FKBP4, FLNA, FLNB, FLYWCH2, FMR1, FNDC3A, FNDC3B, FRG1, FSAF1, FSCN1, FTSJ3, FUBP1, FUBP3, FUS, FXR1, FXR2, FYTTD1, G3BP1, G3BP2, GANAB, GAPDH, GAR1, GCN1, GDI2, GEMIN5, GFM1, GIGYF2, GLRX3, GNL2, GNL3, GNL3L, GOLGB1, GOT2, GPATCH4, GPATCH8, GPX4, GRB2, GRN, GRSF1, GRWD1, GSPT1, GSPT2, GTF2E2, GTF2F1, GTF3A, GTPBP1, GTPBP10, GTPBP4, H1-0, H1-10, H1-2, H1-3, H1-4, H1-5, H4C8, HADHB, HARS2, HDAC2, HDGF, HDLBP, HEATR1, HEATR6, HELZ, HELZ2, HERC5, HEXIM1, HK2, HLTF, HMCES, HMGB1, HMGB2, HMGB3, HMGN2, HMGN5, HNRNPA0, HNRNPA1, HNRNPA1L2, HNRNPA2B1, HNRNPA3, HNRNPAB, HNRNPC, HNRNPCL1, HNRNPD, HNRNPDL, HNRNPF, HNRNPH1, HNRNPH2, HNRNPH3, HNRNPK, HNRNPL, HNRNPLL, HNRNPM, HNRNPR, HNRNPU, HNRNPUL1, HNRNPUL2, HOXB6, HSD17B10, HSP90AA1, HSP90AB1, HSP90B1, HSPA1A, HSPA1B, HSPA5, HSPA8, HSPA9, HSPB1, HSPD1, HSPE1, HSPG2, HTATSF1, HUWE1, IBA57, IFI16, IFIT2, IFIT5, IGF2BP1, IGF2BP2, IGF2BP3, ILF2, ILF3, IMMT, IMP3, IMP4, IPO5, IREB2, ISG20L2, ISY1, JUN, KCTD12, KHDRBS1, KHDRBS2, KHDRBS3, KHSRP, KIF1C, KIN, KMT2C, KNOP1, KPNA2, KPNB1, KRI1, KRR1, KRT18, KTN1, KXD1, KYAT3, L1TD1, L3MBTL3, LARP1, LARP1B, LARP4, LARP4B, LARP6, LARP7, LAS1L, LBR, LEMD3, LENG9, LGALS1, LGALS3, LIN28A, LIN28B, LLPH, LRP1, LRPPRC, LRRC47, LRRC59, LSG1, LSM1, LSM10, LSM11, LSM14A, LSM14B, LSM2, LSM3, LSM4, LSM5, LSM6, LSM7, LTA4H, LUC7L, LUC7L2, LUC7L3, LYAR, MACF1, MAGOH, MAK16, MAP4, MAPRE1, MARF1, MARK2, MATR3, MAZ, MBNL1, MBNL2, MBNL3, MCAT, MCM3AP, MCTS1, MDH2, MDN1, MECP2, MEPCE, METAP2, METTL16, MEX3A, MEX3B, MEX3C, MEX3D, MFAP1, MKI67, MKRN1, MKRN2, MKRN3, MOV10, MOV10L1, MPHOSPH10, MRM1, MRM3, MRPL1, MRPL10, MRPL11, MRPL13, MRPL14, MRPL15, MRPL19, MRPL2, MRPL20, MRPL21, MRPL22, MRPL27, MRPL28, MRPL3, MRPL32, MRPL37, MRPL39, MRPL4, MRPL40, MRPL41, MRPL42, MRPL43, MRPL44, MRPL45, MRPL54, MRPL9, MRPS11, MRPS12, MRPS14, MRPS15, MRPS18C, MRPS21, MRPS23, MRPS24, MRPS26, MRPS27, MRPS28, MRPS30, MRPS31, MRPS35, MRPS5, MRPS7, MRPS9, MRTO4, MSI1, MSI2, MTDH, MTHFSD, MTIF2, MTO1, MTPAP, MTREX, MYBBP1A, MYEF2, MYH9, MYO18A, MYO5A, NAA15, NACA2, NAF1, NAP1L1, NAP1L4, NASP, NAT10, NBPF10, NCBP1, NCBP2, NCBP3, NCOA5, NDUFV3, NELFE, NFX1, NGDN, NGRN, NHP2, NIP7, NKAP, NKRF, NLRP11, NMD3, NME1, NMT1, NOA1, NOC2L, NOC3L, NOC4L, NOL10, NOL11, NOL12, NOL6, NOL7, NOL8, NOLC1, NOM1, NOMO1, NOMO2, NOMO3, NONO, NOP14, NOP16, NOP2, NOP53, NOP56, NOP58, NOP9, NOSIP, NOVA1, NOVA2, NPM1, NPM3, NQO1, NSA2, NSRP1, NSUN2, NSUN5, NSUN6, NTPCR, NUCKS1, NUCLEOLIN, NUDT16L1, NUDT21, NUFIP1, NUFIP2, NUP42, NUSAP1, NVL, NXF1, OASL, OLA1, OTUD4, P4HB, PA2G4, PABPC1, PABPC1L, PABPC3, PABPC4, PABPC4L, PABPC5, PABPN1, PABPN1L, PAK1IP1, PAN3, PARN, PARP1, PARP10, PARP12, PARP14, PATL1, PCBP1, PCBP2, PCBP3, PCBP4, PCDH20, PCSK9, PDAP1, PDCD11, PDIA3, PDIA4, PDIA6, PEBP1, PEF1, PEG10, PELP1, PES1, PFN1, PHF5A, PHF6, PIN4, PKM, PKN2, PLEC, PNISR, PNN, PNO1, PNPT1, POLDIP3, POLR1E, POLR1F, POLR1G, POLR2A, POLR2B, POLR2G, POLRMT, POP1, POP7, POU5F1, PPAN, PPARGC1A, PPARGC1B, PPHLN1, PPIA, PPIB, PPIE, PPIG, PPIL4, PPP1CC, PPP1R10, PPRC1, PQBP1, PRDX1, PRKDC, PRKRA, PRMT1, PRP4K, PRPF3, PRPF31, PRPF38A, PRPF38B, PRPF40A, PRPF6, PRPF8, PRR3, PRRC2A, PRRC2B, PRRC2C, PSIP1, PSMC1, PSMD4, PSPC1, PTBP1, PTBP2, PTBP3, PTCD1, PTCD2, PTCD3, PTPN1, PTRH1, PUF60, PUM1, PUM2, PUM3, PURA, PURB, PURG, PUS1, PUS7, PWP1, PWP2, PYM1, QKI, R3HDM1, R3HDM2, RACK1, RADX, RALY, RALYL, RAN, RARS2, RAVER1, RAVER2, RBBP6, RBFOX1, RBFOX2, RBFOX3, RBM10, RBM11, RBM12, RBM12B, RBM14, RBM15, RBM15B, RBM17, RBM18, RBM19, RBM20, RBM22, RBM23, RBM24, RBM25, RBM26, RBM27, RBM28, RBM3, RBM33, RBM34, RBM38, RBM39, RBM4, RBM41, RBM42, RBM43, RBM44, RBM45, RBM46, RBM47, RBM4B, RBM5, RBM6, RBM7, RBM8A, RBMS1, RBMS2, RBMS3, RBMX, RBMX2, RBMXL1, RBMXL2, RBMXL3, RBPMS, RBPMS2, RC3H1, RC3H2, RCAN2, RCC1L, RCC2, RDM1, RDX, REPIN1, REXO4, RIDA, RIMS1, RNF113A, RNF113B, RNPC3, RNPS1, RO60, ROCK2, RP9, RPF1, RPF2, RPGR, RPL10, RPL10A, RPL11, RPL12, RPL13, RPL13A, RPL14, RPL15, RPL17, RPL18A, RPL19, RPL21, RPL22L1, RPL23, RPL23A, RPL24, RPL27A, RPL28, RPL29, RPL3, RPL30, RPL31, RPL32, RPL35, RPL36, RPL36A, RPL37A, RPL4, RPL5, RPL6, RPL7, RPL7A, RPL7L1, RPL8, RPLP0, RPN1, RPP25, RPP25L, RPP30, RPS10, RPS11, RPS12, RPS13, RPS14, RPS15, RPS15A, RPS16, RPS18, RPS19, RPS19BP1, RPS2, RPS20, RPS21, RPS23, RPS24, RPS25, RPS26, RPS27, RPS27A, RPS27L, RPS28, RPS3, RPS3A, RPS4X, RPS5, RPS6, RPS7, RPS8, RPS9, RPSA, RPUSD2, RPUSD3, RPUSD4, RRBP1, RRP1, RRP12, RRP15, RRP1B, RRP36, RRP7A, RRP8, RRP9, RRS1, RSL1D1, RSRC2, RTCA, RTCB, RTF1, RTN4, RTRAF, S100A16, S100A4, SAFB, SAFB2, SAMD14, SAMD4A, SAMD4B, SAMSN1, SAP18, SARNP, SARS2, SART1, SART3, SBDS, SCAF11, SCAF4, SCAF8, SCG3, SDAD1, SEC23IP, SEC61A1, SEC63, SECISBP2, SECISBP2L, SELENOH, SERBP1, SERPINH1, SETD1A, SETD1B, SF1, SF3A1, SF3A2, SF3A3, SF3B1, SF3B2, SF3B3, SF3B4, SFMBT2, SFN, SFPQ, SFSWAP, SLBP, SLC16A3, SLC25A11, SLC25A5, SLC35G6, SLC3A2, SLIRP, SLTM, SLX9, SMC1A, SMNDC1, SND1, SNIP1, SNRNP200, SNRNP35, SNRNP40, SNRNP70, SNRPA, SNRPA1, SNRPB, SNRPB2, SNRPC, SNRPD1, SNRPD2, SNRPD3, SNRPF, SNRPG, SNRPN, SNTB2, SNU13, SNW1, SON, SORBS2, SPATS2, SPATS2L, SPEN, SPOUT1, SPTAN1, SPTBN1, SRBD1, SREK1, SRFBP1, SRP19, SRP54, SRP68, SRP72, SRPK1, SRPK2, SRPRA, SRRM1, SRRM2, SRRT, SRSF1, SRSF11, SRSF12, SRSF2, SRSF3, SRSF4, SRSF5, SRSF6, SRSF7, SRSF9, SSB, SSBP1, SSR1, SSRP1, STAU1, STAU2, STIP1, STRAP, STRBP, STXBP1, SUB1, SUCLG1, SUGP1, SUGP2, SUMO1, SUMO2, SUPT16H, SUPT5H, SUPT6H, SUPV3L1, SURF2, SURF6, SYF2, SYNCRIP, SYNE1, SYNJ1, SYNJ2, TACO1, TAF15, TAGLN2, TARDBP, TASOR, TBCA, TBL2, TBL3, TCEA1, TCERG1, TCF20, TCF25, TCOF1, TCP1, TDRD10, TDRD3, TDRKH, TEFM, TENT4B, TENT5A, TEP1, TES, TEX10, TFAM, TFB1M, TFB2M, TFRC, THRAP3, THUMPD1, THUMPD2, THUMPD3, TIA1, TIAL1, TIPARP, TLR2, TMEM63A, TNPO1, TNRC6A, TNRC6B, TNRC6C, TNS1, TOE1, TOP1, TOP2A, TOP3B, TPD52L2, TPI1, TPR, TPT1, TRA2A, TRA2B, TRAP1, TRIM25, TRIM28, TRIM56, TRIM71, TRIP6, TRMT1, TRMT10A, TRMT10C, TRMT1L, TRMT2A, TRMT44, TRMT6, TRNAU1AP, TRUB2, TSFM, TSLIG3A, TSLIG3B, TSNAX, TSR1, TTC14, TUBB, TUBB2A, TUBB2B, TUBB4A, TUFM, TUT1, TUT4, TUT7, TWF2, TXN, U2AF1, U2AF1L4, U2AF2, U2SURP, UBA1, UBAP2, UBAP2L, UBC, UBE2D1, UBE2D2, UBE2D3, UBE2I, UBE2L3, UBE2N, UBE2O, UBFD1, UBTF, UCHL5, UHMK1, UNK, UPF1, UPF3B, URB1, URB2, USO1, USP10, USP36, UTP11, UTP14A, UTP14C, UTP15, UTP18, UTP20, UTP23, UTP25, UTP3, UTP4, UTP6, VCP, VIRMA, WBP11, WDR3, WDR33, WDR36, WDR43, WDR46, WDR6, WDR75, XIRP1, XPO1, XPO5, XRCC5, XRCC6, XRN1, XRN2, YARS1, YARS2, YBX1, YBX2, YBX3, YLPM1, YTHDC1, YTHDC2, YTHDF1, YTHDF2, YTHDF3, YWHAE, YWHAG, YWHAH, YWHAQ, YWHAZ, ZBTB11, ZC3H10, ZC3H11A, ZC3H12A, ZC3H12B, ZC3H12C, ZC3H12D, ZC3H13, ZC3H14, ZC3H15, ZC3H18, ZC3H3, ZC3H4, ZC3H6, ZC3H7A, ZC3H7B, ZC3H8, ZC3HAV1, ZC3HAV1L, ZCCHC17, ZCCHC24, ZCCHC3, ZCCHC7, ZCCHC8, ZCCHC9, ZCRB1, ZFC3H1, ZFP36, ZFP36L1, ZFP36L2, ZFR, ZFR2, ZGPAT, ZMAT3, ZMAT5, ZNF106, ZNF207, ZNF239, ZNF326, ZNF346, ZNF385A, ZNF579, ZNF593, ZNF598, ZNF622, ZNF638, ZNF74, ZNF768, ZNFX1, ZNHIT6, ZRANB2, ZRSR2, ZYX
Column: krnb-15-01-1391436-s004.xlsx-Silent-RBP
Caption: Supp_Tab2.xlsx

Paper: PMC5786023 (part 2 of 4)
